Paper: PMC7138395
Source: Rummagene, which extracts columns of genes from supplementary tables. Genes are given as human symbols even where the study used another organism, and not in the table's order.

Column: MOL2-14-721-s001.xlsx-Sheet1-Abbreviations
Caption: Abbreviation S1. Abbreviations  Click here for additional data file
Genes (44): BRK1, PRSS16, RRAS2, NRP1, CFD, LCN2, ITGB1, VTN, SLC12A2, FLVCR1, ROCK2, ACOT7, FYB1, CFH, PLCG1, LCK, CASP6, STAT3, RRM1, KRT19, MTR, MYL9, GNG12, PTPN7, ANXA1, GRAP2, COL1A2, COL3A1, PTPRC, SMC4, SRM, EGFR, TIMP1, MMRN1, LEF1, HBEGF, TGFB1, SEPTIN5, PCOLCE, GLIPR1, CDH1, TYMS, VAV1, PSMB11

Column: MOL2-14-721-s007.xlsx-Sheet4-Unnamed_0
Caption: labeled on the right of each featured cluster, P < 0.05, Fig. 3A, Table **S5**  Table S5. 155 differentially expressed protein between Type A and Type B (all log2 raw intensities in DIA‐MS)  Click here for additional data file
Genes (155): IFI16, EPB41, RBP1, GRPEL1, DOCK8, MCM7, ANXA3, FYB1, NUDT12, SH2D1A, PRKCB, FERMT1, DGKB, WIPF1, CD99, STMN1, SMIM24, SPPL2A, AKR1B10, ME2, PPP2R1B, KPNA2, LGALS9, GAA, EGFR, SEC16A, SLC25A5, SSNA1, CASP6, ITGB1, NUP205, HDGFL3, NIBAN2, PTMS, LCN2, SASH3, GMFG, MTA3, CAP2, CORO1A, MAP1A, PTP4A1, CYB5R3, CRLF3, SMC2, LGALS3, MCM3, GPNMB, GSTM2, TNFAIP8, REXO2, VAV1, RNASE6, DCK, GRAP2, AKR1E2, CD1E, NES, CMBL, RRAS2, MZB1, SEPTIN5, PTP4A2, ROCK2, TRIM33, NXN, MTCL1, MKI67, CHORDC1, LBR, VPS16, ANK3, CDK1, MCM6, CTPS1, NRP1, NAPRT, SAP30BP, DUT, RRM1, CDH1, MPP1, ADA, ST3GAL6, PLCG1, PSMB11, PRPF3, PTPRC, ARHGEF6, HDAC7, ARHGAP25, TRA2B, FMNL1, STMN2, DCTPP1, SLC12A2, BCAM, RNASEH2A, CDK5, PTPN7, TYMS, DCTD, GSDMD, RNASEH2B, DBN1, DGKA, DOCK2, NT5C, MYL9, PDXP, LCK, METTL13, CD1A, BRK1, GNG12, HMGB1, HMGA1, SLFN5, RAC2, RPL39, MCM2, PXDN, CDV3, RPIA, RGN, DEF6, RAB23, MCM4, DDX39A, F12, NHERF2, LGALS1, KLRG2, ARFIP1, CRYAB, CPSF1, PANK4, MCM5, DVL2, SMC4, C12orf57, RPL21, ACOT7, POLR2C, HTATSF1, GABARAPL2, ECHDC3, RRM2, GGACT, MDK, TTF2, KDSR, CLEC3B, GRK2, SEPTIN1
